Paper: PMC10817375 (part 1 of 4)
Source: Rummagene, which extracts columns of genes from supplementary tables. Genes are given as human symbols even where the study used another organism, and not in the table's order.

Column: aging-16-205363-s002.xlsx-ACC-Supplementary_Table_2_Differential_expressed_genes_between_low-_and_high_RBMX_expression_in_each_cancer_type
Genes (768): ABCF1, ABHD3, ABT1, ACBD5, ACER3, ACHE, ACOT7, ACP5, ACSBG1, ADA, ADAMDEC1, ADAP2, ADGRA1, ADGRB1, ADGRL1, ADNP, ADORA3, AEBP2, AFF4, AGTRAP, AHCTF1, AIF1, AKIP1, ALDH1A1, ALDH1L1, ALDH3B1, ALDH3B2, ALOX5AP, ANO4, ANO9, AP2A1, AP3D1, APBA2, APOBEC3D, APOBEC3F, APOC1, APOL1, APOL3, APOL4, APP, AQP3, ARAP1, ARHGAP12, ARHGAP30, ARHGAP9, ARHGDIB, ARHGEF9, ARL5B, ARMC7, ARRB2, ASB9, ASGR2, ATAD1, ATL2, ATN1, ATP8B4, ATRAID, ATXN2, AUTS2, AXDND1, B2M, B4GALNT3, BATF, BATF2, BATF3, BCL10, BCL2, BCL2A1, BCL2L14, BDNF, BIN2, BIRC3, BORCS7, BRSK2, BTBD1, BTG2, BTK, BTN3A1, BTN3A2, BTN3A3, BTRC, C15orf40, C1QA, C1QB, C1QC, C1orf54, C2, C5AR1, C6orf47, C9, CACNA1B, CACNA1D, CACNA1H, CACNA2D4, CAMK2B, CAMP, CAMSAP1, CARD16, CARD9, CASKIN1, CASP1, CASP10, CASP5, CAV1, CBX4, CCDC186, CCL13, CCL23, CCL3, CCL4, CCL5, CCL8, CCR1, CCR5, CCR7, CCRL2, CD14, CD163, CD163L1, CD180, CD209, CD247, CD28, CD300A, CD300C, CD33, CD38, CD3D, CD3E, CD3G, CD40LG, CD48, CD52, CD53, CD68, CD69, CD7, CD74, CD79B, CD80, CD93, CDC42EP2, CDCP1, CEBPB, CEBPD, CEP290, CEP83, CERKL, CFAP46, CFAP90, CHD5, CHD6, CHST13, CHST14, CIAO2A, CIC, CIITA, CIROZ, CLEC2B, CLEC4D, CLIC5, CLP1, CMKLR1, CNDP2, CNNM1, CNPY3, CNTN4, CNTNAP3, COA3, COMMD1, COMMD4, CORO1A, COX5A, COXFA4L3, CPEB3, CRAMP1, CRTC1, CRYBB1, CSF1, CSF2RB, CST7, CTCF, CTSW, CXCL11, CXCL8, CXCL9, CXCR3, CXCR6, CYB5B, CYBB, CYP27B1, CYTH4, CYTIP, DAP3, DCANP1, DEF6, DENND2D, DGKI, DGKZ, DHRS3, DHRS7, DHRS9, DIP2C, DLG5, DLL3, DNPEP, DOK2, DPEP2, DPT, DRC12, DTNBP1, DTWD1, DUSP10, DUT, DYNLT5, EEF2, EGFLAM, ELOA, EML6, EPSTI1, ERCC6L2, ERF, ETS2, EVX1, F13A1, FAM111A, FAM135B, FAM13C, FAM167B, FAM171A1, FAM193A, FAM20A, FAM43B, FANCE, FASLG, FBXO45, FCER1G, FCGR2B, FCGRT, FCMR, FCRL3, FCRLA, FERMT3, FES, FGF12, FGF9, FGG, FLOT1, FMO3, FOLR2, FOXK1, FOXL2, FOXL2NB, FPR2, FRMD4B, FRMD8, FTH1, FTL, FURIN, FUT2, FUT7, GBF1, GBP1, GBP2, GBP5, GBP6, GGCT, GGTA1, GIMAP1, GIMAP2, GIMAP4, GIMAP5, GJA4, GLMP, GLUL, GMFG, GNA15, GNGT2, GPBAR1, GPC3, GPN1, GPR39, GPSM3, GRAP2, GRM6, GSTA1, GYPC, GZF1, GZMB, GZMK, HAUS1, HCK, HCLS1, HCST, HDC, HFE, HK3, HLA-A, HLA-B, HLA-C, HLA-DMA, HLA-DMB, HLA-DPA1, HLA-DPB1, HLA-DRA, HLA-DRB1, HLA-E, HLA-F, HLA-G, HMGA1, HMGN4, HMOX1, HMX1, HMX2, HMX3, HTR3A, HTR4, HVCN1, ICOS, IDH2, IFI16, IFI30, IFI35, IFITM2, IFT25, IGFBP1, IKBKE, IL10, IL10RA, IL12A, IL12RB1, IL12RB2, IL13RA1, IL15RA, IL18, IL18BP, IL1RN, IL22RA1, IL2RA, IL2RB, IL2RG, IL3RA, ILRUN, IMPA2, INPP5A, INPP5D, IRF1, IRF7, IRF8, IRGQ, ITGA4, ITGAE, ITGAL, ITGAM, ITGB2, ITGB7, ITK, JAKMIP3, JAML, JMY, KAT6B, KCNA4, KCNAB2, KCNC4, KCNN2, KCTD3, KDM3B, KHDRBS2, KHK, KIF16B, KIF3A, KIF5C, KLHL6, KLRB1, KLRC1, KLRC2, KLRC3, KLRF1, KLRK1, KRT18, KRT8, KYNU, LAIR1, LAMB2, LAMC2, LAMP5, LAMTOR2, LARP4B, LBR, LCK, LCP2, LGALS9, LGI2, LGMN, LILRA5, LILRA6, LILRB2, LILRB3, LIMK2, LONP2, LONRF2, LRG1, LRP2BP, LRRC28, LRRC4C, LRRC70, LSM2, LSM6, LTB, LY9, LYL1, LYN, MACROH2A2, MAD2L1BP, MAML1, MAP7D2, MARCO, MAU2, MCF2L2, MCOLN3, MCTP2, MEA1, MED12L, MED20, MEFV, MEGF10, METTL16, METTL21A, MFNG, MMD2, MNT, MOB3C, MPEG1, MRC1, MRPL11, MRPL14, MRPL2, MRPS10, MS4A4A, MS4A6A, MS4A7, MTCL2, MTHFS, MTMR11, MTPAP, MTSS2, MXI1, MYL12A, MYO1F, MYO1G, MZF1, NAA38, NAALADL1, NAXE, NCAM1, NCF1, NCF2, NCF4, NCKAP1L, NDUFB3, NEMP2, NFAM1, NFAT5, NFIC, NFIX, NFKBIE, NFKBIZ, NFU1, NINJ2, NKG7, NKX3-2, NLRP12, NMI, NOD1, NOP10, NPL, NRG3, NRP2, NRROS, NSD1, NSG1, OGA, P2RY10, P2RY14, P2RY6, PAK5, PANX1, PARP14, PARP15, PATL2, PCDHGC4, PCK2, PCNX4, PDCD1LG2, PDE7A, PDIA3, PDLIM1, PDPR, PEAK3, PGA3, PIK3AP1, PIK3R5, PLA2G2D, PLAAT4, PLAU, PLAUR, PLB1, PLEC, PLEK, PLEKHA5, PLEKHD1, PLP1, PLPPR2, PML, PNMA3, PNMA6A, POLD3, POLE4, PPM1G, PPP1R35, PPP2R5A, PPP3CB, PRDX4, PREB, PRF1, PRH1, PROK1, PRR12, PRR4, PRR5L, PSMA5, PSMA8, PSMB8, PSMB9, PSTK, PSTPIP1, PTCRA, PTPN6, PTPRCAP, PTPRJ, PTPRO, PTPRS, PWWP2B, PYGL, RAB27A, RAB3A, RAC2, RASGRP4, RASSF4, RCN1, RELL1, RHBDF2, RHOBTB2, RHOG, RHOH, RIMBP2, RIPK3, RNASE1, RNASE6, RNASEH2B, RNF144B, RNF40, RNPEP, RORB, RUFY2, RXRB, S100A16, S100A4, S100A8, S100A9, S1PR3, S1PR4, SAC3D1, SASH3, SATB2, SAXO5, SCIMP, SCLY, SCML4, SCN8A, SEC24C, SECTM1, SELENOH, SELL, SEMA5B, SEPHS1, SERPINE1, SERPINF2, SERPING1, SEZ6L, SH2B1, SH2B3, SH2D1A, SH2D1B, SH3BP1, SH3BP4, SHISA5, SHOC2, SIDT1, SIGLEC1, SIGLEC12, SIGLEC7, SIRPG, SIT1, SLA, SLAMF1, SLAMF6, SLAMF7, SLAMF8, SLC15A3, SLC23A2, SLC25A33, SLC26A9, SLC27A1, SLC35B2, SLC35C1, SLC37A2, SLC43A3, SLC44A3, SLC44A5, SLC47A1, SLC7A7, SLC9A3, SLFN12L, SMTN, SNAP91, SNAPC3, SNF8, SNRNP40, SOD2, SOWAHC, SP110, SP140, SP140L, SPAG8, SPG21, SPI1, SPIN1, SPIRE1, SPOCK1, SPTBN2, SRF, ST6GALNAC5, STAB1, STARD5, STK17B, STX11, STYX, SUGP2, SV2C, SYBU, SYK, SYNGAP1, SYT3, SYTL3, TAF8, TAOK2, TAP1, TAP2, TAPBP, TAS2R10, TASOR2, TBC1D1, TBC1D10C, TBPL1, TBX21, TBX3, TCF7L2, TCTN3, TDO2, TDRD5, TFEB, TFIP11, TGM2, THEMIS2, THOC7, TIFAB, TIGIT, TIPE2, TKTL1, TLR8, TMC8, TMEM150B, TMEM218, TMEM273, TMEM71, TMPRSS13, TNF, TNFRSF1B, TNFRSF21, TNIP2, TNKS2, TNPO2, TNRC6A, TOMM22, TPSG1, TRAF3IP3, TRAT1, TRIM21, TRIM26, TRIM38, TRNAU1AP, TSPAN7, TSPOAP1, TTLL2, TUB, TYROBP, UBASH3A, UBD, UBE2F, UBE2L6, UNC13B, UNG, UPF1, USP35, USP7, VAMP8, VEZT, VMO1, VN1R1, VNN1, VNN2, VPS13A, VSIG4, WAPL, WAS, WDCP, WDR37, WNK2, XCL1, YIPF1, YME1L1, ZAP70, ZBP1, ZBTB43, ZBTB7A, ZDHHC18, ZFP2, ZFP28, ZFPM1, ZFYVE19, ZMYM2, ZMYND11, ZNF136, ZNF180, ZNF333, ZNF335, ZNF33A, ZNF37A, ZNF454, ZNF462, ZNF510, ZNF512B, ZNF518A, ZNF573, ZNF587, ZNF628, ZNF641, ZNF667, ZNF696, ZNF768, ZNF776, ZNF791, ZNF827, ZNF836, ZNRF2, ZSCAN1, ZSWIM8

Column: aging-16-205363-s002.xlsx-CHOL-id
Genes (22): B2M, BTN3A1, BTN3A3, ETV7, FKBP11, HFE, HLA-A, HLA-B, HLA-E, HLA-F, HLA-G, KLHL7, NLRC5, OAS3, PARP14, PARP9, PML, PSMB8, PSMB9, TAP1, TAP2, TAPBPL

Column: aging-16-205363-s002.xlsx-DLBC-id
Genes (437): ABCD1, ABCD2, ACE, ADGRE1, AFF2, AGAP1, ALAS1, ALDH1A1, ANKRD22, ANXA4, AOX1, AP3S1, APOL1, APOL2, APOL3, APOL4, APOL6, ARHGAP27, ARL6IP5, ASCL1, ASF1B, ASPN, ATG12, B2M, B4GALT1, BAK1, BATF2, BATF3, BCL2L14, BCL6, BCL7A, BTN3A3, C1QA, C1QB, C1QC, C1RL, C2, C3AR1, CACNG3, CALHM6, CARHSP1, CASP10, CASP5, CCL3, CCL4, CCL8, CCND1, CCR1, CCR5, CCRL2, CD14, CD163, CD1A, CD2, CD209, CD22, CD274, CD28, CD300C, CD33, CD8A, CDKN1A, CDKN3, CENPU, CETN3, CFAP20, CFLAR, CHMP5, CHST11, CHST2, CLEC12A, CLEC6A, CLEC7A, CMKLR1, CMPK2, COMP, COPS7B, COPS8, CP, CPPED1, CRAT, CRHBP, CRLF1, CRTAM, CSF1R, CSF3R, CTNND2, CTSS, CXCL10, CXCL11, CXCL16, CXCL9, CXCR6, CYFIP1, DDX60, DHX58, DIRAS2, DLL1, DNAH14, DNASE1, DOK2, DRAM1, EBF1, EIF2B1, ELN, EOMES, EPSTI1, ETV7, FAM124A, FAR2, FASLG, FBXO6, FCER1G, FCGR1A, FGFBP2, FGFR2, FGL2, FGR, FLCN, FLNA, FLVCR2, FOLR3, FPR2, FZD8, G6PD, GABRD, GAK, GALM, GALNS, GBP1, GBP2, GBP4, GBP5, GCH1, GDPGP1, GIMAP1, GIMAP4, GIMAP5, GIMAP6, GIMAP7, GK, GLB1L2, GLB1L3, GLIPR2, GLRB, GMPR, GNPDA1, GNPTAB, GNS, GON7, GPBAR1, GPR150, GPR171, GRAP2, GRIN3A, GYG1, GZMA, GZMB, GZMH, GZMK, H3-3A, HACD4, HADH, HAPLN3, HAVCR2, HCAR3, HDAC1, HELZ2, HFE, HIP1R, HK3, HLA-C, HLA-E, HLA-F, HMGB1, HMGB2, HMGN1, HMGN2, HNRNPA3, HNRNPLL, HOXA3, HPCA, HS2ST1, HS3ST3B1, HSD11B1, HSD3B7, HSPA6, HTR3A, ICAM1, IDO1, IDO2, IFFO2, IFI44, IFI44L, IFI6, IFIH1, IFIT1, IFIT2, IFIT3, IFIT5, IFNAR2, IFNG, IGF2BP2, IGF2R, IGFBP3, IL10RB, IL15RA, IL18BP, IL27, IL31RA, INPP4B, IPCEF1, IRF1, IRF2BPL, IRF9, ITGB3BP, ITGB7, ITGBL1, JADE1, JAK2, JAKMIP1, KCNE1, KCNJ2, KCTD14, KGD4, KHDRBS1, KIF19, KLHDC7B, LACTB, LAG3, LAP3, LCP2, LDLR, LILRA6, LILRB2, LILRB3, LITAF, LRFN3, LRRC25, LRRC3, LY6E, MAN2B1, MAP3K5, MAPKAPK3, MARCKSL1, MATN3, ME1, MEFV, MEN1, METTL9, MGP, MLKL, MMAA, MME, MMP15, MND1, MPC2, MPO, MRPS27, MT1E, MT1G, MT1H, MT1M, MVB12B, MVP, MYO1F, NACC2, NAGA, NAP1L1, NCF2, NDUFA5, NEFH, NEU1, NFAM1, NINJ1, NKG7, NLRC4, NLRP6, NOD2, NPFFR1, NRG2, NRROS, NTM, NUCB1, OAS1, OAS2, OAS3, OASL, OGG1, OPTN, OSBPL5, PARP10, PARP9, PATL2, PDCD1LG2, PDZD7, PIK3R5, PILRA, PIMREG, PJVK, PLAAT4, PLB1, PLEKHF1, PLEKHG3, PLSCR1, PML, PMS2, PODN, POLH, PORCN, PPP2R2B, PRELP, PRF1, PRKRA, PSTPIP1, PSTPIP2, PTGER2, PTGER4, PTGIS, PTMA, PTPRE, PTS, RAB27A, RAB31, RAB38, RAB43, RADIL, RALB, RASD2, RBM47, RDX, RGL1, RIGI, RNF114, RNF13, RNF130, RNF157, RNF213, RNF31, RTP4, RUFY4, RWDD3, RXRG, SAMD11, SCARB2, SCARF1, SCG3, SCMH1, SCPEP1, SECTM1, SERPING1, SFRP4, SFXN3, SGCD, SHTN1, SIGLEC1, SIRPA, SIRPB1, SIRPG, SKA2, SLAMF7, SLAMF8, SLC12A7, SLC27A2, SLC30A1, SLC31A2, SLC45A4, SLC6A12, SLC8A1, SLFN12L, SMYD3, SNX10, SNX5, SOBP, SOD2, SPAG16, SPATS2L, SPPL2A, SRGN, SSBP2, ST3GAL5, STARD8, STAT1, STIMATE, STOM, STX11, SUB1, SUCNR1, SUGCT, TAP1, TAP2, TAPBP, TAPBPL, TBX21, TCN2, THEM5, THEMIS, THEMIS2, TLR2, TLR8, TMBIM1, TMEM106A, TMEM106C, TMEM140, TMEM150B, TMEM236, TMEM63B, TMEM81, TMLHE, TNFAIP2, TNFRSF1B, TNFSF10, TNFSF13B, TNIK, TPRKB, TRIM21, TRPV4, TTC22, TTC39A, TTC39B, UBASH3A, UBE2L6, VAMP5, VGLL4, VPS26B, VPS37B, VSIG4, VWA5A, WARS1, XAF1, YAF2, ZC3H12C, ZCCHC2, ZHX3, ZMYND15, ZNF841, ZNFX1

Column: aging-16-205363-s002.xlsx-ESCA-id
Genes (1580): AAK1, ABCB6, ABCC4, ABCC8, ABCD1, ABCD2, ABHD16A, ABI2, ABI3, ABRAXAS2, ACAP1, ACAP2, ACE2, ACP2, ACP5, ACSL5, ACVR2A, ACVR2B, ACY3, ADA, ADA2, ADAM11, ADAM23, ADAM8, ADAMDEC1, ADAMTS18, ADCY7, ADGRA3, ADGRB2, ADGRE1, ADGRG3, ADGRG5, ADGRV1, ADORA3, ADRA2B, AFAP1L2, AGAP2, AGBL5, AGTRAP, AHCTF1, AIF1, AIF1L, AIM2, AIPL1, AK2, AKAP14, AKAP5, AKNA, ALDH9A1, ALKAL2, ALOX5, ALOX5AP, ALPK1, ALS2, ANGPTL6, ANKRD6, ANXA11, ANXA2R, AOAH, APBB1IP, APOBEC3D, APOBEC3G, APOBEC3H, APOBR, APOC1, APOC2, APOL1, APOL2, APOL3, APOL4, APOL6, APPBP2, ARB2A, ARFRP1, ARHGAP15, ARHGAP17, ARHGAP25, ARHGAP28, ARHGAP30, ARHGAP45, ARHGAP9, ARHGDIB, ARHGEF19, ARHGEF26, ARHGEF6, ARID1A, ARID2, ARID3A, ARL13B, ARL15, ARL6IP5, ARMH4, ARPC1B, ARRDC1, ARRDC5, ARSA, ASB3, ASTN2, ATAD2B, ATG7, ATP2B1, ATP6V0B, ATP6V1E2, ATP8B4, ATRN, ATXN10, B2M, B3GALNT2, B4GALNT4, B4GALT4, BAK1, BATF, BATF2, BATF3, BCAR1, BCAS3, BCL2A1, BCL2L14, BCL9, BDNF, BEND5, BIN2, BIRC3, BLMH, BMP7, BRAF, BST2, BTK, BTLA, BTN2A1, BTN2A2, BTN3A1, BTN3A2, BTN3A3, C11orf21, C11orf68, C12orf56, C16orf54, C19orf33, C19orf38, C1QA, C1QB, C1QC, C1QL4, C1R, C1S, C1orf162, C1orf198, C1orf54, C2, C20orf141, C3AR1, C5AR1, CABCOCO1, CACHD1, CACNA1B, CACNA1G, CACNA2D4, CADM1, CADM4, CALCB, CALCOCO2, CALHM6, CALR, CAMK1D, CAMK2N1, CAMSAP2, CAND1, CAND2, CAPG, CAPN15, CAPN3, CARD16, CARMIL2, CARMIL3, CASKIN1, CASP1, CASP10, CASP4, CASP5, CASP7, CASS4, CASTOR2, CBARP, CBX1, CBX2, CBX6, CCDC117, CCDC121, CCDC177, CCDC42, CCDC68, CCDC88B, CCL13, CCL18, CCL3, CCL4, CCL4L2, CCL5, CCL7, CCL8, CCM2, CCNB1IP1, CCNY, CCR1, CCR2, CCR4, CCR5, CCR7, CCR8, CCR9, CCRL2, CD14, CD163, CD163L1, CD180, CD19, CD1D, CD2, CD200R1, CD209, CD22, CD226, CD244, CD247, CD27, CD274, CD28, CD300A, CD300C, CD300LF, CD37, CD38, CD3D, CD3E, CD3G, CD4, CD40, CD40LG, CD47, CD48, CD5, CD52, CD53, CD5L, CD6, CD68, CD69, CD7, CD72, CD74, CD79A, CD79B, CD80, CD84, CD86, CD8A, CD8B, CD96, CDC42SE2, CDC73, CDH24, CDIN1, CDK18, CDK2AP2, CDON, CEACAM21, CEACAM4, CEBPE, CEBPZ, CECR2, CEP97, CERK, CFAP418, CFAP46, CFAP53, CFAP54, CFB, CFL1, CFLAR, CGAS, CHML, CHMP1B, CHRM3, CHRNA4, CHRNB2, CIB1, CIITA, CILK1, CIMAP1B, CLCN7, CLDN20, CLEC10A, CLEC12A, CLEC17A, CLEC2L, CLEC4A, CLEC4D, CLEC4E, CLEC6A, CLEC9A, CLIC1, CLIC5, CLNK, CLSTN2, CLTB, CLTCL1, CMKLR1, CMPK2, CMTM7, CMTR1, CNR2, CNST, COBLL1, COCH, COL24A1, COL26A1, COL9A3, COLGALT2, COMTD1, COP1, CORO1A, CORO7, COTL1, COX11, COX20, COX6B2, CPNE5, CPT1C, CRABP1, CRIP1, CRTAM, CSDE1, CSF1, CSF1R, CSF2RA, CSF3R, CSMD1, CSRNP3, CST3, CST7, CTDSPL2, CTLA4, CTRL, CTSL, CTSS, CTSW, CUL3, CXCL10, CXCL11, CXCL13, CXCL16, CXCL9, CXCR3, CXCR5, CXCR6, CXXC4, CXorf49B, CXorf65, CYBA, CYBB, CYLD, CYP26A1, CYSLTR2, CYTH4, CYTIP, DBH, DCANP1, DDHD1, DDO, DDTL, DDX60, DDX60L, DEF6, DENND1C, DENND3, DESI2, DHFR2, DHX40, DHX57, DHX58, DHX9, DIPK1B, DIPK2A, DISC1, DKKL1, DLG1, DLX4, DLX5, DLX6, DMRT3, DNAAF9, DNAJC18, DNAJC5B, DNMT3A, DOCK10, DOCK2, DOCK8, DOK2, DOK3, DPEP2, DPYD, DPYSL5, DRAP1, DTHD1, DTX2, DTX3L, DUSP19, DYNC1I1, DYNLT1, DZIP1, E2F4, EBI3, EDF1, EEF1A2, EFHD2, EFNB1, EFNB3, EFR3B, EHD1, EIF3L, EIF4B, EIF4G3, ELAPOR2, ELOVL6, EMID1, EMILIN3, EML5, ENAH, ENO3, ENTPD3, EOMES, EPC1, EPHB2, EPSTI1, EQTN, ERAP1, ESRRA, ETS1, ETV1, ETV5, ETV7, EVI2A, EVI2B, EXOC3L1, EXOC3L4, EXTL2, FADS1, FADS2, FADS6, FAM111A, FAM117B, FAM161A, FAM168B, FAM171A2, FAM171B, FAM20B, FAM217B, FAM219B, FAM222A, FAM234B, FAM78A, FAS, FASLG, FBN3, FBXL15, FBXO11, FBXO21, FBXO27, FBXO31, FBXO6, FBXW5, FCER1G, FCGR1A, FCGR2A, FCGR2B, FCGR2C, FCGR3A, FCMR, FCRL1, FCRL2, FCRL3, FCRL4, FCRL5, FCRL6, FCRLA, FECH, FERMT3, FGD2, FGF12, FGF19, FGF9, FGFR1, FGL2, FGR, FHL2, FIGNL2, FITM1, FKBP2, FLI1, FLT3LG, FMNL1, FOLH1, FOLR2, FOSL1, FOXD4L3, FOXL1, FOXP3, FOXRED2, FPGS, FPR1, FPR2, FPR3, FRAS1, FREM2, FRS2, FSTL4, FUOM, FUT1, FUT7, FXYD5, FYB1, FZD3, FZD7, FZD9, G0S2, GAB3, GABRA3, GABRG2, GABRG3, GALNT11, GAMT, GAS2L2, GBP1, GBP2, GBP3, GBP4, GBP5, GBP7, GCFC2, GDAP1, GDF11, GDF9, GFI1, GGH, GGTA1, GHR, GIMAP1, GIMAP2, GIMAP4, GIMAP5, GIMAP6, GIMAP7, GIMAP8, GJD3, GLI1, GLRX, GMCL1, GMCL2, GMFG, GMIP, GNAS, GNAT2, GNGT1, GNGT2, GNLY, GNPTG, GOLGA6L9, GOLIM4, GPA33, GPATCH2, GPC3, GPLD1, GPR132, GPR149, GPR161, GPR171, GPR174, GPR18, GPR183, GPR25, GPR34, GPR39, GPR55, GPR65, GPR82, GPR84, GPRC5D, GPSM3, GPX1, GRAMD1B, GRAP2, GRIK4, GRIN2D, GRM3, GSDMB, GSDMD, GSK3B, GSTA4, GSTK1, GSTT2, GTF2B, GTF3C2, GTF3C3, GTPBP8, GUCY2D, GUK1, GZMA, GZMB, GZMH, GZMK, GZMM, HAPLN3, HAVCR2, HCLS1, HCST, HDAC9, HEATR5B, HEATR9, HECTD3, HELZ2, HERC6, HFE, HHIP, HK3, HLA-A, HLA-B, HLA-C, HLA-DMA, HLA-DMB, HLA-DOA, HLA-DOB, HLA-DPA1, HLA-DPB1, HLA-DQA1, HLA-DQA2, HLA-DQB1, HLA-DQB2, HLA-DRA, HLA-DRB1, HLA-DRB5, HLA-E, HLA-F, HLA-G, HPS1, HPS6, HRH1, HRNR, HS2ST1, HS3ST5, HS6ST3, HSD3B7, HSH2D, HVCN1, IARS2, ICAM1, ICAM3, ICOS, IDH3G, IDI2, IDO1, IDO2, IFI27, IFI30, IFI35, IFI44, IFI44L, IFI6, IFIH1, IFIT1, IFIT1B, IFIT2, IFIT3, IFIT5, IFITM1, IFITM3, IFNAR2, IFNG, IFNGR1, IFNK, IFNL1, IFT81, IGFBP2, IGFBPL1, IGFLR1, IGSF6, IGSF9, IKZF1, IKZF3, IL10RA, IL12RB1, IL12RB2, IL15, IL15RA, IL16, IL17C, IL18BP, IL18RAP, IL2, IL21R, IL26, IL27, IL2RA, IL2RB, IL2RG, IL32, IL4I1, IL4R, IL7, IL9R, ILDR2, INF2, INHBE, INKA2, INPP1, INPP5D, INSYN1, IPCEF1, IRAG2, IRAK2, IREB2, IRF1, IRF2, IRF4, IRF7, IRF8, IRF9, ISG15, ISG20, ITGA3, ITGAE, ITGAL, ITGAX, ITGB2, ITGB4, ITGB7, ITK, ITM2A, IZUMO1, JAK2, JAK3, JAKMIP1, JAML, JCHAIN, JSRP1, KAT7, KBTBD7, KCNA3, KCNAB2, KCNAB3, KCNB2, KCNC1, KCNG3, KCNH1, KCNH3, KCNJ10, KCNMB2, KCTD5, KIAA1328, KIAA1958, KIDINS220, KIF1A, KIF5B, KIR2DL1, KIR2DL3, KIR2DL4, KIR2DS4, KIR3DL1, KIR3DL2, KLHDC7B, KLHL6, KLHL8, KLRB1, KLRC1, KLRC2, KLRC3, KLRC4, KLRD1, KLRK1, KMO, KPNA5, KREMEN1, KRT222, KRT86, KSR2, KYNU, LAG3, LAIR1, LAIR2, LAMP3, LANCL1, LAP3, LAPTM5, LARGE1, LARGE2, LAT, LAT2, LAX1, LCK, LCP1, LCP2, LEF1, LGALS3BP, LGALS9, LGALSL, LHFPL2, LHX1, LILRA2, LILRA3, LILRA5, LILRA6, LILRB1, LILRB2, LILRB3, LILRB4, LILRB5, LIPA, LMAN1, LMO4, LNPK, LNX1, LONRF1, LPAR1, LPCAT1, LPCAT4, LPXN, LRFN2, LRP2, LRP6, LRRC25, LRRC58, LSG1, LSM14B, LSP1, LST1, LTA, LTB, LUZP2, LY6E, LY75, LY86, LY9, LY96, LYL1, LYN, LYSMD2, MAGEA1, MAGEA9B, MAGEF1, MAML3, MAP3K11, MAP4K1, MARK1, MATK, MBTD1, MDM2, ME1, MED12L, MED13L, MEF2B, MEFV, MEI1, MEX3A, MEX3B, MFN1, MFNG, MFSD12, MGRN1, MICB, MILR1, MIMS2, MLKL, MLLT11, MMP25, MMP28, MMP7, MNDA, MOAP1, MOB1B, MOCOS, MOV10, MPEG1, MPHOSPH10, MPP2, MPPED1, MRPL33, MS4A1, MS4A14, MS4A4A, MS4A6A, MS4A7, MSH6, MSI1, MSRB1, MST1R, MTA3, MTHFSD, MTMR2, MUC16, MVP, MX1, MX2, MYCN, MYD88, MYDGF, MYEF2, MYEOV, MYO18A, MYO1F, MYO1G, MYO7A, MYOF, N4BP2, NAALAD2, NAGPA, NAIP, NALF2, NANS, NAP1L1, NCF1, NCF4, NCKAP1L, NCR1, NCR3, NDUFS1, NEB, NECAP2, NEDD4L, NEURL3, NFAM1, NFKB2, NFKBIE, NGF, NINJ1, NKAIN1, NKG7, NKX2-1, NLRC3, NLRC4, NLRC5, NLRP3, NMI, NMNAT3, NOC4L, NOD1, NPTXR, NR1D2, NR1H3, NRCAM, NT5C3A, NT5E, NTF3, NTN3, NUB1, NUBP1, NUGGC, NUP133, NYAP1, NYNRIN, OAF, OAS1, OAS2, OAS3, OASL, OAZ2, ODC1, OGDHL, OGFR, OPRK1, OPTN, OSCAR, OTOA, OTOF, OTX1, OXGR1, P2RY10, P2RY13, P2RY8, PAH, PAK5, PALM2AKAP2, PANK3, PAPSS1, PARD3, PARP1, PARP10, PARP12, PARP14, PARP15, PARP3, PARP8, PARP9, PARVG, PATL1, PATL2, PBX1, PCCB, PCDH19, PCED1B, PCGF5, PCNP, PCSK1N, PCSK7, PDCD1, PDCD1LG2, PDE6G, PDLIM1, PDZK1IP1, PEAK3, PEAR1, PEG10, PEX5L, PFN4, PGAP1, PHF11, PHGDH, PHLPP1, PIANP, PIAS2, PIAS3, PIEZO1, PIGN, PIGQ, PIK3AP1, PIK3C2A, PIK3CD, PIK3CG, PIK3R5, PIK3R6, PILRA, PIM2, PITPNM1, PKD2L1, PLA2G2A, PLA2G2D, PLA2G7, PLAAT1, PLAAT2, PLAAT4, PLAUR, PLCB1, PLCB2, PLCB3, PLEK, PLEK2, PLEKHF1, PLEKHM3, PLEKHO2, PLPPR1, PLSCR1, PML, PMS2, PNPLA3, POLD4, POLI, POLR1H, POU2AF1, POU2F2, POU3F2, POU6F2, PPA1, PPM1L, PPP1CB, PPP1R16B, PPP4R3B, PRAME, PRB3, PRDM11, PRDM8, PREPL, PRF1, PRKCB, PRKCQ, PRKDC, PRKG2, PRPF40B, PRRG3, PRSS36, PSD3, PSD4, PSMA5, PSMB10, PSMB2, PSMB3, PSMB8, PSMB9, PSME1, PSME2, PSORS1C1, PSPH, PSTPIP1, PTCH1, PTCRA, PTGR1, PTGR3, PTK2B, PTPN11, PTPN22, PTPN6, PTPN7, PTPRC, PTPRCAP, PTPRD, PTPRE, PUM2, PXN, PXT1, PYGO1, PYHIN1, RAB1B, RAB20, RAB33A, RAB3B, RAB3D, RAB3IP, RAB6B, RAC2, RAC3, RASAL3, RASGRP3, RASGRP4, RASL10B, RASSF4, RASSF9, RB1CC1, RBCK1, RCE1, RCN2, RCSD1, REC8, REEP5, RELA, RELT, RGL4, RGS1, RGS10, RGS18, RGS9BP, RHBDF1, RHBDF2, RHBDL2, RHOF, RHOG, RHOH, RHOQ, RIGI, RILP, RIMS4, RIN1, RIPK2, RIPOR2, RMND5A, RMP64, RNASE1, RNASE6, RND2, RNF149, RNF166, RNF19B, RNF2, RNF213, RO60, ROBO2, ROPN1B, RPAP3, RPRM, RPS6KA1, RPS6KA4, RRAD, RRAS, RRP15, RSAD2, RTP4, RTP5, RUFY4, RYK, S1PR4, SAA1, SAA2, SAA4, SALL2, SAMD3, SAMD9, SAMD9L, SAMHD1, SAMSN1, SASH3, SAXO6, SBK1, SBNO1, SBNO2, SCAI, SCD5, SCIMP, SCML4, SCN5A, SCN8A, SCO2, SCUBE2, SDC2, SDC4, SDS, SDSL, SEC16B, SECTM1, SELL, SELPLG, SEMA3D, SEMA6C, SEMA7A, SERINC2, SERPINB9, SERPING1, SFMBT2, SFR1, SFT2D1, SH2B3, SH2D1A, SH2D1B, SH2D2A, SH2D3A, SH3BGRL3, SH3KBP1, SHF, SHFL, SHISA5, SHISA6, SHISA9, SHPRH, SIDT1, SIGLEC1, SIGLEC10, SIGLEC12, SIGLEC5, SIGLEC7, SIGLEC8, SIGLEC9, SIL1, SIPA1, SIPA1L2, SIRPB1, SIRPB2, SIRPD, SIRPG, SIRT6, SIT1, SIX4, SLA, SLA2, SLAMF1, SLAMF6, SLAMF7, SLAMF8, SLC15A3, SLC15A4, SLC16A10, SLC19A2, SLC1A6, SLC22A3, SLC25A28, SLC25A33, SLC25A37, SLC25A47, SLC29A4, SLC30A3, SLC31A2, SLC35E3, SLC38A3, SLC38A5, SLC39A10, SLC49A3, SLC60A2, SLC6A12, SLC6A4, SLC7A7, SLC8B1, SLCO1A2, SLCO1B3-SLCO1B7, SLCO2B1, SLFN12L, SLFN14, SLX1B, SMAD4, SMAD5, SMARCA1, SMG7, SMO, SMTNL1, SNAI3, SNX15, SNX20, SNX31, SNX4, SOCS1, SOCS5, SOCS7, SOD2, SOSTDC1, SOWAHD, SOX12, SOX21, SOX5, SOX6, SP100, SP110, SP140, SP140L, SP4, SPAST, SPATS1, SPI1, SPICE1, SPINK2, SPN, SPNS3, SPOCK2, SPRED2, SPRTN, SQOR, SRGN, SRSF12, SSH3, ST13, ST7L, ST8SIA4, STAB1, STAC3, STAP1, STARD5, STAT1, STAT2, STAT4, STAT5A, STAU2, STING1, STK10, STK17B, STN1, STRIP2, STX11, STX18, STX4, STXBP4, SUSD3, SV2A, SYCP2L, SYN2, SYT6, SYTL3, SYVN1, TAF1B, TAGAP, TAP1, TAP2, TAPBP, TAPBPL, TARBP1, TARP, TASL, TBC1D10C, TBCCD1, TBCE, TBX2, TBX21, TBXAS1, TCIRG1, TDG, TDRD7, TEKT2, TELO2, TENT5C, TERF1, TESPA1, TET3, TFB2M, TFEC, TFRC, TGM2, THEMIS, THEMIS2, THOC5, TIFAB, TIGIT, TIMD4, TIMM21, TINAGL1, TIPE2, TIPRL, TLCD5, TLDC2, TLR10, TLR3, TLR7, TLR8, TMC8, TMCO4, TMEM106A, TMEM116, TMEM117, TMEM131, TMEM140, TMEM14A, TMEM150B, TMEM156, TMEM168, TMEM171, TMEM176B, TMEM208, TMEM219, TMEM222, TMEM229B, TMEM273, TMEM54, TMEM71, TMEM81, TMIGD2, TMPRSS3, TMSB10, TMSB15A, TNF, TNFAIP8, TNFRSF12A, TNFRSF13B, TNFRSF14, TNFRSF1B, TNFRSF4, TNFRSF6B, TNFRSF8, TNFRSF9, TNFSF10, TNFSF12-TNFSF13, TNFSF13B, TNFSF14, TNFSF8, TNIP1, TNIP2, TNIP3, TOGARAM2, TOM1L1, TOP2B, TOR2A, TOR4A, TP53BP1, TP53BP2, TPGS2, TPK1, TPR, TRAF2, TRAF3IP3, TRAFD1, TRANK1, TRAT1, TRDN, TREX1, TRIM14, TRIM21, TRIM22, TRIM24, TRIM26, TRIM33, TRIM34, TRIM37, TRIM38, TRIM47, TRIM5, TRIM56, TRIM69, TRO, TRPM7, TSEN15, TSHZ1, TSLIG3B, TSNAX, TSPAN18, TSPAN32, TTBK1, TTC16, TTC24, TTC28, TTC39C, TUB, TUBB2B, TVP23A, TWF2, TXK, TXNIP, TYK2, TYMP, TYROBP, UBA7, UBASH3A, UBASH3B, UBD, UBE2L6, UBE4B, ULBP1, ULK3, UNC93B1, USF1, USP13, USP18, USP2, USP32, USP34, USP43, USP46, UST, VAMP3, VAMP5, VAMP8, VANGL2, VASP, VAV1, VAV2, VCX3A, VDR, VNN2, VPS54, VSIG4, VSIR, VWA5B2, VWDE, WAC, WARS1, WAS, WBP1, WDFY4, WDPCP, WDR25, WDR26, WDR43, WDR72, WEE1, WIF1, WIPF1, WIPI1, WWP2, XAF1, XCL2, XIRP1, XKR5, XKR9, XPO1, XPOT, XRCC5, XRN1, YIF1A, YME1L1, ZAP70, ZBP1, ZBTB32, ZBTB7A, ZC3H12A, ZC3H12D, ZDHHC12, ZFR, ZFYVE27, ZKSCAN2, ZMAT3, ZMYND11, ZMYND15, ZNF124, ZNF213, ZNF236, ZNF496, ZNF524, ZNF638, ZNF664, ZNF670, ZNF683, ZNF70, ZNF704, ZNF77, ZNF770, ZNF80, ZNF831, ZNF853, ZNFX1, ZXDC, ZYX
